Paper: PMC7816396
Gene lists read by software from the paper's tables and supplementary files (Rummagene). Names were converted to human gene symbols, whatever the organism studied; row order is not kept.

Column: 13048_2021_769_MOESM2_ESM.docx-0-Primer
Caption: Briefly, the 20 μl RT reactions (0.8 μg RNA, 5 μl iScript reaction Mix, **1**)  Additional file 2: Supplementary Table 1. The sequences of primers used for real-time PCR
Genes (5): BCL2 CCND2 CDKN2A COL3A1 GAPDH
